Paper: PMC11269895
Gene lists read by software from the paper's tables and supplementary files (Rummagene). Names were converted to human gene symbols, whatever the organism studied; row order is not kept.

Column: main.nxml-Table_1-Exposure
Genes (8): ANGPTL3 APOB APOC3 HMGCR NPC1L1 PCSK9 PPARA TG

Column: mmc1.xlsx-Table_S3-Table_S3_SMR_association_between_expression_of_drug_targets_and_lipid_level; mmc1.xlsx-Table_S3-Unnamed_3; mmc1.xlsx-Table_S5-Table_S5_SMR_association_between_expression_of_drug_targets_and_CAVS; mmc1.xlsx-Table_S5-Unnamed_3
Genes (8): ABCG8 APOB HMGCR LDLR LPL NPC1L1 PCSK9 PPARA

Column: mmc1.xlsx-Table_S4-Table_S4_IVW-MR_association_between_lipid_mediated_by_drug_targets_and_coronary_heart_disease; mmc1.xlsx-Table_S6-Table_S6_IVW-MR_association_between_lipid_mediated_by_drug_targets_and_CAVS
Genes (8): ANGPTL3 APOB APOC3 HMGCR LDLR LPL NPC1L1 PCSK9
